Paper: PMC11233136
Source: Rummagene, which extracts columns of genes from supplementary tables. Genes are given as human symbols even where the study used another organism, and not in the table's order.

Column: elife-87316.nxml-Table_1-Symbol
Genes (56): ACAA1, ACTR3, CD53, CLCN5, CUTA, EEPD1, EIF1AX, ENOSF1, EXOSC5, FKBP11, FLYWCH2, FNBP1L, GPSM3, HCN1, HSD17B11, IFI16, KDSR, LRRC8D, MAOA, NCAPG2, NEK4, NUDCD3, OAZ3, PIGP, PLCD1, PLRG1, PPA2, PQBP1, PRKAG2, PRP4K, PSMA1, PSMA3, PTMA, PTPMT1, RAD23A, RBBP9, RIMOC1, RPS12, RPUSD2, SCLY, SPATA1, TAF9B, TMEM131, TMEM219, TNFRSF21, TPM2, TRIP11, TSNARE1, ULK1, VPS53, XRCC5, ZCCHC24, ZFP69B, ZNF212, ZNF585B, ZXDA
